Source: Rummagene, which extracts columns of genes from supplementary tables. Genes are given as human symbols even where the study used another organism, and not in the table's order.

Genes (475): EREG, MAMDC4, ANK3, INPP5J, VGF, ARHGEF16, INSR, ARHGAP21, NR2F2, SHANK1, INHBE, COL6A2, ASNS, WIPF3, OR51I1, CYP51A1, KLHL17, HID1, CCR4, LDLR, TBXAS1, TIE1, RFX7, SMAD1, CDCP1, ABLIM3, RASA1, LY6E, OAF, HEG1, ZNF432, NCAM2, GLB1L2, FBXL13, SRPX, NOTUM, ATP8A2, PPP1R3C, GBP3, GLIPR1, L1CAM, NLGN1, SP6, MEGF6, CD69, SEC14L6, BBC3, OR2AT4, S100A16, PLEKHN1, ANTXR2, TSPOAP1, ECE1, KLF13, CFAP69, GDPD4, SLC25A29, MUC4, IQCN, NTS, GNAZ, DENND2B, HIVEP2, LRP8, RASGRP3, CAMK2D, B3GAT1, CD244, PLEK, MYBPHL, CDK6, EPHB6, RIN1, C2CD2, COL5A1, MDGA2, RPS6KA2, PAK6, CPVL, FOSB, PAEP, KRABD1, FAS, LRRC75A, FNDC3B, ACSM3, GBP5, GTF2IRD1, ZNF662, GAS6, ACTA2, ANGPT1, TUBA3C, KLF7, STC1, TBX1, BRINP3, SNCA, TLE4, LRBA, SPRR2D, CD96, RHOXF2B, HEY1, IGF1, FAM114A1, COLGALT2, PAGE4, ZNF875, KCNJ11, DENND1A, IGF1R, CDHR5, GBP2, CLIP2, DOK2, OAS3, ARMCX1, TBL1XR1, MAST4, NRP1, TLR6, TNNI3, MMRN1, EDA2R, TRDN, CATSPER1, PRKAG2, EPS8L2, PROX1, KCP, HPSE, NNMT, INKA2, C20orf96, SQLE, LONRF2, SLC23A3, FER, SH3BGRL3, PLOD2, ZNF460, RHOT1, PIK3AP1, TNS3, CD44, CASZ1, THRB, TMPRSS11F, SLC22A17, DLX2, IMMP2L, STX11, HLA-B, CYTH4, PHLPP1, VWDE, CTH, VEGFA, STXBP5, TMEM158, AKNA, CCND2, FHL2, SLC37A1, NUPR1, CFAP45, PRSS3, NPDC1, ITGB3, DDX53, FAM107B, BACH2, COL15A1, EXOC4, GPR3, WWC3, GABRG2, LGALSL, FCGR2A, CDKN1A, ASS1, CYP27B1, ADAM8, RTL6, MYLK, AFAP1, CEP170B, DCBLD2, GJA4, RTN1, VPS50, SLC12A7, SYP, IL20RB, SUGCT, CYBB, SELP, CDHR1, ADCY6, GLB1L3, AEBP1, TRIM15, CXCL8, CLDN9, TFPI, GRHL1, FOXN3, PHGDH, CBLB, MAGEB10, TMEM163, KANK1, DHRSX, PRKACB, HSPA6, ITGA2B, ARHGAP26, GULP1, COL1A2, CASP4, MLLT3, PTP4A3, ZC3H12C, EPS15, THBS1, EHD3, PTPRU, CLEC2B, ZNF264, TMEM91, ADGRV1, TRIB3, FBXL16, GSK3B, SH3YL1, DMBT1, SMCO4, DCAF4L2, KMT2C, TTLL7, STAG1, CA13, TBC1D19, PRSS1, KCNS3, ADAMTS20, ABLIM1, F2RL1, BCAR3, RCN3, CCDC68, AKR1B1, PAGE2, PTPRF, RCN1, NOXA1, ABCC3, MALT1, TEX22, DDIT4, DIRAS1, LYVE1, RGS18, MORC1, BEGAIN, ITGB5, KRT12, PIK3CB, MAGEA11, GDF15, CXCL3, SEMA3A, DCAF8L1, VSIG4, TTC7B, ZFAND3, PDGFB, GPRC5C, ZNF528, CALN1, ABR, TSPAN33, CDC42BPB, ASGR1, CD226, YARS1, GBP4, ELOVL7, TMEM243, SCN4A, SORCS1, NGFR, FLI1, SND1, BACE2, PTPRB, FOSL1, CTAG2, RGS20, MATN1, EEF1A2, LANCL3, MYO18B, SLC10A7, NR3C1, TPTE, FGF2, CLDN12, TSPAN9, PRKCA, MED13L, MYCT1, TNXB, VAV2, CD70, CATSPERD, MAP3K5, BATF, ZFHX2, FBN2, KCNMB3, ZPLD1, PRICKLE1, ALX4, ARID1B, PARD3B, GNB3, GPR75, MEF2C, NIN, KIRREL1, STOM, TLK1, NR4A2, FYB1, FAF1, KCNT2, ARHGAP6, PAX3, BCL6, OR51B2, VWF, XBP1, COXFA4L2, ZFP42, GCKR, MAN2A1, ADM2, CCDC91, FCGR2C, MAGEB16, GAP43, SFXN3, PPDPFL, RGS1, SLC24A2, PLK3, PLEKHO1, TRIB1, MACC1, DIRAS3, CCND1, TIMP4, GNB1L, GPR68, XIRP1, ESAM, SLC7A11, ARID2, ZZZ3, MAOA, GRIK1, SLC2A3, TINAGL1, FAM241B, DUSP8, BEST1, PIK3IP1, SLCO2B1, MAFF, AGAP1, IL16, ZNF331, ZFPM2, JMJD1C, TRPS1, DHRS2, CBFA2T3, MTUS1, PAM, TBL1X, SCMH1, RTN4R, SELENOP, GNG11, PLPP2, EGF, GIMAP6, GRIN2C, HYOU1, RUNDC3B, CNKSR1, SRXN1, SUSD3, SHC2, DERL3, GP1BB, GNG12, TLX1, GP6, C10orf71, PRKCZ, MTHFD1L, SUCNR1, BCAS3, HLX, IQSEC2, ABCB1, BMP10, C3orf52, LRRC8B, RCOR2, PDGFA, NRROS, SEMA3F, PLP2, CHAC1, TRPV6, IGFBP2, VEPH1, RNASET2, ELAPOR2, TENT5A, PLEKHA5, TFPI2, ATF4, PLXNB2, PARD3, TRIM10, NFATC4, TM4SF19, BMX, CXCL2, LRRC4B, RAB27B, PLEKHA1, F2RL2, ULBP1, MGAT5B, PODNL1, SNPH, RAPGEF5, DNM3, GRAMD2B, SPX, PSD, ADAP1, UBASH3B, MYOM1, MYH6, ITGA3, RGS3, MCEMP1, LRP12, TXK, PDE5A, PMP22, TSNARE1, BRSK1, NPHS1, OPLAH, CD9, HIPK2, PPBP
Column: mmc2.xlsx-Blad1-Unnamed_0
Caption: in the ATCs relative to parental cells incubated with doxorubicin. Genes are listed in **Tables S3**  Table S3. Top genes upregulated in the ATCs as compared to parental cells treated with doxorubicin, related to Figure 2RNA sequencing performed on K562 parental cells treated with or without 225 ng/mL doxorubicin for 48 h and ATCs. Genes were selected based on their mean Log2 fold change (FC; M-value) in the 4 ATCs relative to the parental cells treated with doxorubicin, mean Log2 FC > 1.3. The table shows the Log2 FC values from the genes that meet the criteria

Genes (478): PGR, SLC2A12, STK31, CCDC34, IGFBP5, FGD2, EIF4E3, FGF11, MARVELD1, ODF2L, PGLYRP4, TCN2, LRP4, FGFR1, APOE, MRPL35, SPTBN4, AKAP4, EPB41L4A, AK1, HDC, CEMIP2, TSKS, MRAP2, GLRX, PRTN3, CDK15, PARP15, FBN1, FRAS1, GRK7, H2AC8, ERCC6L, CPLANE1, AKR1C1, CYFIP2, ALDH3B1, MET, COL4A6, POPDC1, PABIR3, ANGPTL6, NRCAM, AHNAK, SH2D1A, GAL3ST2, SOX30, ZNF467, MPO, GABBR2, ING2, ADCYAP1, COL23A1, HYKK, SPINK4, SDC2, DDB2, NOXRED1, SERPINF1, PALMD, SCAMP5, TEX19, ADGRA3, CFP, ID3, SPRY3, CEBPD, RFK, PROCA1, KCNMB4, SV2C, USH2A, PRDM11, ENAH, ALX1, REEP1, ZNF711, ADAMTS9, NAAA, ADD2, STXBP6, PLAAT5, SSX1, TYROBP, TMEM38A, HYAL1, MYO1G, EML6, TMEM14A, LAMC3, EPHX1, CTLA4, ZFP82, COBLL1, KASH5, PIWIL3, PDE6A, CACNB4, HOMER2, LRP2, GFI1, TP53I3, MDK, SACK1D, LITAF, TLCD3B, AKAP7, SPINT1, RNF125, GSTM2, LYRM9, IL6R, ITM2A, UGT8, IER5L, RIBC1, ADTRP, BCL6B, ZNF165, S100A6, ITGB7, ARSD, S100A7A, GARIN5A, GPR179, FAM181B, IFI30, LENG9, SLC6A4, TENT5C, RRM2, SLC16A9, COL6A6, ABHD15, SLC27A6, CCDC116, SULT1A1, ATP8A1, CDH1, TRIM67, FN1, FCER1G, SPDYC, MAP4K1, C19orf38, IFI35, ACSS1, ENDOG, CORO2A, TMEM169, LOXL4, SLFN5, CDC6, ZSCAN31, PARP14, ZFP90, ROPN1L, HNF4A, PPM1H, STYK1, ARL6IP1, RAB3B, ANKRD35, CD22, FBF1, AMIGO2, CPXM1, CNGB3, BTBD3, DNAJC28, BDH2, IDNK, CTSV, ALDH1A1, TRIM22, IFT70A, ANKRD55, TNFSF10, GSAP, IL1R1, P3H4, GPR55, SPAG17, CEBPE, NEO1, ATP1B2, PLPP7, LRRTM1, CHST15, RTP3, NIPAL2, B4GALT6, SAMD3, CPE, DSG3, FAM222A, FUT1, ASIC1, ERO1B, MYO1A, HPGD, LPL, TLCD1, CLDN5, AQP9, LAMA1, AHSP, SOX18, SPARC, SLC30A4, DLC1, SPAG6, CAPN6, TRNP1, GJD3, AFP, CYB5A, GREB1, CLCN5, ZNF396, ALOX5, STK10, TEX14, PPFIA4, GPR155, SEPHS2, VIL1, UBASH3A, MAP6, INSRR, COQ10A, SIGLEC12, STOX1, CREB3L3, SERPINC1, ZNF844, PCED1B, CRB2, NEBL, ARHGDIB, DNAAF10, WSCD2, NQO1, SCN11A, SAGE1, PAGE1, ZSWIM5, SCARB1, CRB1, PHF6, H2AC11, RASL11A, PLAAT4, TRPM6, CA12, AKR1C3, MECOM, ABCA12, CNRIP1, CA1, SELENBP1, DHRS4, PDCD4, GALNT6, SLC16A10, FAM178B, GPR161, PIEZO2, ERVFRD-1, CSRP2, PDK3, CSF2RB, CECR2, TK1, LOXL2, DSP, MNX1, PODXL, GJB5, EFNA3, PM20D2, PLIN5, SLAMF6, CTSF, LRRN3, PRDM9, GLIPR2, TMC5, DGAT2, ZDHHC19, HMGN5, FBLN2, GJC1, RUNX2, TMEM108, IKZF3, PCYOX1, ELF3, ADAMTS12, C1orf122, RETREG1, EDARADD, FRMPD1, RSAD2, FAM161A, CCR9, NMU, PKM, NPL, SYNE2, TUBB2B, SETD7, EGLN3, SCN7A, DLGAP5, TCP11L2, SULT2A1, TDRP, OSBPL6, WDR64, RCAN3, TOP2A, AGBL2, WNK2, CFAP43, CORO6, RTL5, OAT, SMIM10, DIPK1C, FHL1, LTBP2, TEX15, NOS1, MAGI1, CSF3R, SERPINI1, SLC6A19, ZNF618, SLFN14, MYORG, TBC1D2, MYO1E, AHRR, CCL24, C2orf66, NPY1R, PCLAF, NLRX1, SYNPO, MED11, KLHL29, DPEP2, EPSTI1, PAQR8, ZFAND4, TRPA1, SMARCA1, PPM1N, MAG, CD36, PTGER3, APOL3, BSPRY, IFI6, NUSAP1, CYBRD1, APOC1, GTPBP8, TBC1D30, KRABD2, RMI2, FAIM2, RGS5, QRICH2, QPRT, HSPA4L, ACSL6, PGAP4, SSX3, CCDC80, S1PR3, CD19, SMCO1, EFHD1, TSPAN18, H3C2, SLC2A13, LBH, ERBB2, ABCB11, CRYM, LINGO1, CITED4, PURG, PLXNC1, PTPN7, CUBN, COBL, BORCS6, ADORA2B, C1orf54, CLGN, PDE11A, NEFH, SLC27A2, IMPA2, CYTL1, CTNNA2, REPS2, MUC16, TANC1, TLE6, PCSK9, F8, HMBS, DRC7, SOSTDC1, ITPRIPL1, TAX1BP3, CDCA7, APLNR, TMEM37, TMPRSS4, PLEKHH2, ADGRG2, ZDHHC11, CNTLN, WSB1, TRIM29, SULT1A2, NINL, HOXC12, LAPTM5, TRPC3, KIT, EPB42, PRCP, HFE, RERG, POF1B, ARL11, ACACB, SFRP5, ARRDC4, SAMD5, GRID1, OTOF, COA3, TMT1A, LRATD1, CLCA1, CFI, CXCL11, TRERF1, LAMC1, BCAS1, IGSF10, CRISP3, PRKCH, ACVRL1, LRCH2, NDRG1, H1-5, SCN3A, TMCC2, RND2, KRT19, ENC1, ALDH5A1, GPR85, CGN, SLC4A8, NXF3, ANXA6, TBC1D4, WNK3, GAA
Column: mmc3.xlsx-Blad1-Unnamed_0
Caption: relative to parental cells incubated with doxorubicin. Genes are listed in Tables S3 and **S4**  Table S4. Top genes downregulated in the ATCs as compared to parental cells treated with doxorubicin, related to Figure 2RNA sequencing performed on K562 parental cells treated with or without 225 ng/mL doxorubicin for 48 h and ATCs. Genes were selected based on their mean Log2 fold change (FC; M-value) in the 4 ATCs relative to the parental cells treated with doxorubicin, mean Log2 FC < −0.8. The table shows the Log2 FC values from the genes that meet the criteria

Paper: PMC9463578
